Paper: PMC11889669
Gene lists read by software from the paper's tables and supplementary files (Rummagene). Names were converted to human gene symbols, whatever the organism studied; row order is not kept.

Column: mmc1.pdf-0-SERPINF1
Genes (32): CCL2, CCL3, CCL5, CCR7, CD14, CD1C, CD27, CD3D, CD3E, CD4, CD8A, CD8B, CLEC9A, CSF1R, CXCR6, FOXP3, GNLY, GZMB, GZMK, IL2RA, LEF1, LYZ, NKG7, PRF1, RORC, S100A10, S100A9, TBX2, TCF7, VCAN, XCL1, XCR1
